Gene lists read by software from the paper's tables and supplementary files (Rummagene). Names were converted to human gene symbols, whatever the organism studied; row order is not kept.

Genes (214): MAGED1, GDAP1L1, ZNF132, LDHA, HCN1, PARP12, ERF, AHCY, KCNN1, TICAM1, VGLL2, CYP4F8, COL9A3, NEDD9, CDO1, PAX9, RRN3, MEIS1, KREMEN1, RTL8A, MECP2, ZNF582, POU3F2, CIMIP2C, KCNH3, ZNF710, CRIP1, PEPD, RNF225, ARHGEF12, VSNL1, EIF4E3, KCNQ2, GNAS, SMPX, SV2A, MOGAT1, FOXF1, F13A1, SSPN, GNL3L, SIM2, PLEC, DEXI, RELL1, CFTR, IRAK4, LCN8, VARS2, SHFL, PPP1R36, SMC1A, SFRP5, VCF2, SETBP1, MCF2L, ZNF283, H1-6, FAM156A, EPHA6, LIMS2, RIMKLA, AMER1, DLL1, FOXK1, VBP1, MYLK, MDGA2, FAM153A, CYP26C1, TRIM71, LBX2, PPP1R3G, RAB9A, HOPX, CBS, SPRN, ANKRD34C, NUDT16L1, CDH22, HECTD3, SLC52A1, SOX3, WDR45, PLPP7, SLC16A11, DELE1, ASCL5, LY6H, LRRC25, HSPA1L, MYO15B, PTH1R, USP9X, SALL1, SNURF, DNHD1, SH2D4A, ZNF382, PGRMC1, COPZ2, SYP, RAB33A, DDX3X, RGPD3, FSCN2, GALNT9, NTF3, ADRA1A, CFLAR, VENTX, CEBPE, SCML2, LRRC43, EIF1AX, ABCG1, SLC9A7, DHRS4L2, FLNA, ZNF275, NPY, MRTFB, HCCS, CCNQ, PDZD4, ZC4H2, SRPX, NPIPA1, ZFP28, CBX8, SEL1L3, RBFOX1, TEKT4, AGTR1, PLB1, KLHDC8A, SYT2, ZNF813, NEXMIF, HMX2, ACE, GSC, HHEX, SHROOM4, ACADL, TWIST2, RLN3, ANPEP, BOLL, RNF2, PDX1, TAFA3, ONECUT1, RFX8, IGBP1, CHAT, CASK, MPV17L, CSTF2, PDHA1, ZDHHC22, PEX14, ZNF562, NEUROD2, LITAF, TVP23B, LANCL3, FTSJ1, CBR1, NMRK2, SNX19, LTBP2, NCOR2, TGFBR3L, HIF3A, C11orf91, PLAGL1, PHKA2, CAV2, ARHGEF3, ZDHHC19, WNT1, FBRSL1, ADPRS, SLC18A2, TLX3, PXMP4, DDX10, PPP1R1B, RARG, INPP5B, TNFSF11, PRAF2, SHH, ZNF506, LLPH, HEATR5A, NBL1, UBL4A, WWC3, HMX1, GFAP, ACVR1C, FOXD4L1, SLFN13, GDI1, NRN1L, HBG2, NKRF, ASIC2, TMLHE, NPAS2, MCHR2, ZNF717
Column: sys001182169st1.xlsx-A_CO_Astro_hyper-Unnamed_5

Genes (346): ARHGAP6, PABPC1L2A, ANKRD45, ADRA2B, MAGEL2, SLFN12L, ASPG, CSTF2, TAB3, MYO15B, CFAP46, NPY, QNG1, GPRASP2, FAM163B, PRR20D, ADGRG2, RAB38, MAP3K15, AJM1, DLK1, CXorf38, TFE3, ANKLE1, TRIM58, CXCL5, ICAM1, MCTS1, TACSTD2, NDN, WWC3, GUCY2D, CACHD1, PLEKHG5, TSPAN7, TMIE, LHX8, KCP, ELK1, UBE2A, SUV39H1, GAGE2B, CBFA2T3, CLDN15, CLCN5, IRAK1, P2RY2, SSR4, ECH1, GTF2A1L, XK, HVCN1, SEPTIN6, USP29, RAB40AL, TTC7B, TAF9B, ECEL1, IRS4, LMNA, SERHL2, ARHGEF4, TMSB15A, ACOT9, RTL8B, SHANK3, ZNF662, RAB39B, TBX18, ARAF, RET, EBF3, GGTLC1, SH2D6, LBX2, FAM3A, ABCA13, ZNF185, AK4, PANX2, CENPVL1, GPRASP1, CD109, MAP3K13, HERC1, SLC24A3, CASK, CD247, PHF8, BIN2, ZNF492, CTSO, TBX15, NR0B1, EBP, TPCN1, KCNJ5, DNAJA4, STAT5B, FAM120C, DMD, SCML4, PDZRN4, EEF1A1, AQP7, JUNB, ABCB7, NLGN3, PLEKHA6, RFPL2, TRAPPC12, RRP15, GK, CYP2R1, ME3, KANK2, FTMT, AKR1E2, SLC6A4, ZNF746, TTC16, RP2, KCNH2, AMER1, DDX3X, EVA1C, SATB2, NAA10, SALL3, ZNF585A, EVX2, AP5B1, GAL3ST2, RNF208, DECR1, RTP5, RTL5, CYP1B1, SLITRK2, ZC4H2, SYNGAP1, MTMR1, EOLA1, CHIC1, CMTM1, FUNDC1, CBLN4, SYCE1, TMCC2, SLC2A14, RTL8C, ACVRL1, NRROS, MTAP, DNASE1L1, KEAP1, BFSP2, PLAGL1, ABHD1, LYPLA1, DENND6B, DUSP9, VMA21, IDH3G, ADGRL1, PCDHGA11, ARHGEF10L, ME1, GPR35, SOX30, CCDC60, EFNB1, SHB, TSNARE1, TMEM266, ZNF283, FBLN5, TNPO2, LAGE3, ZNF449, GEMIN8, GRB10, ZMYM3, LCN2, CHRNB4, MSANTD1, TMEM255A, FANCB, SMIM10L2B, MYMK, GLUD1, ADIRF, RBM11, SOWAHD, MSL3, GRM1, ADAM32, RALBP1, RASSF5, YIPF6, TTC22, NKX2-8, ATP6AP1, EOLA2, OR5C1, RAMP1, SULT1A1, PKD2L2, ING4, ROPN1B, UPRT, PCSK1N, RPS6KA3, KLHDC7B, PDE9A, PJA1, CDK3, FEZ1, ACSL1, FHL1, FMR1, CHST7, GDI1, LIMD1, PRDM6, KIF4A, NKAP, MAGED4, GNA14, FLNA, JADE3, ZNF275, MPP1, ADGRD2, DKC1, NBDY, OPLAH, SPX, HSPA2, MTHFSD, SLC30A2, MLC1, ALDH3B1, MC1R, ZNF558, TVP23A, ZNF541, KBTBD13, MAP7D2, GALNT9, FAM153A, TUBA8, ZNF880, RAB11FIP4, KREMEN1, F8A1, LAD1, PIGA, ARHGEF9, TBX2, DUSP26, PSCA, GPKOW, USP9X, BEX4, GTF2F1, ECRG4, ATE1, GYG1, ASB3, DCAF12L2, NECTIN1, KRTAP2-1, MXI1, SNED1, MEDAG, MEI1, PTH2R, MTMR3, TMLHE, PCBP3, F2R, ARHGAP21, FBLIM1, BOLL, LRIF1, SECTM1, RS1, KRTAP2-4, RIBC1, CITED1, CLDN11, GATA2, AIRE, ADGRG1, CRIP1, PTPN20, PRRG3, MCTS2, ZNF280D, OLIG2, EMD, TSPYL5, KDM6A, BNIP3, HCCS, WDR13, YJEFN3, PRPF40B, ZNF41, YIF1B, ZGPAT, ZNRF4, WDR45, H3C13, HIGD2A, TIMM17B, SLC35A2, HMGA1, C1GALT1C1, FOXO3B, RAD50, ACYP2, SREBF2, CST3, RAB9A, OR2W3, ANKRD30B, GNAS, LIG1, TGIF1, SCD, ZNF75A, OTUD5, TDRD5, PLA2G2F, CCDC181, TBPL2, TBX4, ZNF678, B3GALNT1, MOV10L1, KRABD4, PEX11A, IGSF1, SHCBP1
Column: sys001182169st1.xlsx-B_CO_Astro_hypo-Unnamed_5

Genes (148): POTEG, MAGIX, CTDP1, EBF1, HORMAD2, STK3, NPAS3, KHDC4, EBF3, CCDC116, DLL4, PHF8, ZFPM1, VMA21, EML1, RGMA, KCNJ8, DCAF12L2, DGKI, GLIS1, RPL39, PHACTR3, PLD6, OSR1, SP1, RTKN, MCF2L, TNFSF11, FLI1, F2R, RGS14, CABCOCO1, TBX20, IKBKG, TBX4, CST6, AFAP1L2, ERC2, TBL1X, NKX2-5, MOSPD2, TEX264, IRX3, UGT3A2, SOX18, TSSK3, ADAM12, DST, PRRX1, ANKMY1, HTRA3, SLC9A7, GPT2, KLHDC8A, HOXA7, NUP62CL, NAP1L2, KCNJ3, COL12A1, GRIK2, ZBTB46, PCDHA6, HECW1, TBX18, ADAMTS1, ILF3, KRT7, EMD, TFAP2A, GNAS, GDNF, TSPYL2, TBX2, ECRG4, GGT1, DLX5, PHKA2, GSC, FGF19, DACH2, TSPEAR, PIGA, TBX15, SOX30, GDF7, IGBP1, MAP3K15, NPY, FAM3A, SULF1, ARID3C, ZIC2, CXCL12, FAM181A, GPR50, TMEM185A, ABCB7, RMI2, WDR5, LMX1B, RASGEF1C, RHOBTB2, RCOR3, SYCE1, DLX2, ZNF227, CHRNA4, ARHGAP9, PTPRD, TRMT2B, ADRA2A, HSD17B10, CERKL, CPT1A, SOWAHD, RASL12, LY6K, EN1, EDA, PPP1R36, ZNF283, RSPH10B, PRDM6, DLG3, ZXDA, ZFHX3, GATA2, FOXL1, TWIST2, HS3ST3B1, EPX, MYT1, PABPN1L, EFNB1, PCGF1, WSCD1, MKRN3, RIBC1, RIPK4, C15orf62, MSX1, BARX1, SIX2, UBE2L3, NEURL1B, PMEPA1, ZPBP2, NMBR
Column: sys001182169st1.xlsx-C_CO_Neuro_hyper-Unnamed_5

Genes (337): NBPF8, POU3F2, MDK, SECTM1, FAM3A, DKC1, SCML2, SH3GL3, CRIP1, FAM111B, WWP2, MIS18BP1, GATM, SLC6A5, BMP8A, FAM184B, LGMN, UBE2A, LTBP4, TAF1, TMSB4X, HDAC7, BAHCC1, MAPK11, EFNB1, SDHC, CITED1, PACSIN3, GTF2A1L, SYN1, ZXDA, AHNAK, CACNA1B, CERKL, ZMYM3, MMP15, GAS2L2, FOXP2, PABPC3, LMNA, THPO, PGK1, ZAP70, PHF8, ITPRIPL2, SMC1A, RAD51C, ARX, RGPD4, ACOT9, SPIN3, MOSPD2, CTBP2, ZNF562, MBTPS2, EPS8L3, EMILIN1, RBMX2, KAZN, YTHDF1, IDS, MSN, LGALS1, SH2D6, ARSG, FANCB, ADGRD2, ALX1, HRH1, KCNN4, SFRP2, PLEC, ACTG1, SHROOM4, HES6, BEX4, ZNF135, NPR2, WWTR1, LGALS7B, TAB3, LDHA, H1-1, EFNB3, SSR4, TMEM221, GAB2, SLC9A7, DPF1, ATP9B, CMC4, TUBA1C, SLC22A2, CRYGD, SLC27A1, SLC26A8, IRAK3, CMKLR1, SIK1, SKIL, SLC16A5, TRAF1, COL24A1, TLDC2, CDK10, ARMC10, CDKL5, NTM, AR, XPNPEP2, EML3, ACYP2, CELSR2, MED14, KRABD4, GLIS2, FES, ATP6AP2, RLIM, RRN3, ADCY6, ZNF185, CIMIP2B, IKBKG, ELK1, EVA1C, GEMIN8, GLUD2, TRIM47, SUV39H1, DHDDS, ANO1, EMD, CHST14, ARMC5, UPF3B, VGLL4, CBX8, ASIC1, CAT, ZMYM2, F8, WWC3, TMLHE, ARAF, SH3KBP1, CMTM1, UBL4A, SLITRK2, GDI1, SGCE, NR2E1, ACVR1C, FAM107A, NAA10, ZNF597, VWA3B, WNK3, SOCS3, TUBA8, CASK, CCNP, NUDT10, RFX8, RASD1, USP9X, RIN3, GSAP, CCDC39, CIMIP5, KCP, KDM6A, GPKOW, WNT3, FMN1, LAMA5, EFS, TMEM185A, RTL5, UBQLN2, RBM3, KCTD17, ENG, TCEAL9, TMEM130, DDX3X, HHIPL1, PRR20B, PHKA2, ZNF132, CTSO, TSPAN6, ZIC4, EDA, ZFP3, NLGN4X, HTATSF1, KIAA1614, TRH, CSDC2, WDR13, PCDH15, SMPX, RIMOC1, CHST7, SOX1, LGALS3, XKR8, HDAC6, GABRE, RPGR, SP110, H2BC18, PEPD, KANK2, AURKC, ZNF124, SHROOM1, CSPG5, NUDT11, IL17REL, MYORG, UXT, AQP5, PCDHB2, HMGA1, CENPVL1, ZNF280D, MTAP, CDH11, TMC5, CREB3L3, CYBA, EVA1B, MYF6, DHRS3, PARVA, WDR45, MED24, NETO1, PPP1R3F, CD48, ZNF449, PDZD4, FABP3, BCAP31, MCAM, CD300LF, TNS1, COX20, SLC10A3, PDPN, DECR1, TFE3, PDE4D, CCDC125, LRRC75A, AGT, SFMBT2, AJAP1, SH3TC1, ZNF275, DTX2, COCH, SSTR3, GORAB, RPS6KA3, MTHFR, PLEKHO2, ONECUT1, DUSP9, DAB2IP, MICALL1, RHCG, PLAGL1, LASP1, H2BC14, NPIPA1, AKAP7, ENTPD2, GPRC5B, ZIC3, TKFC, AQP12B, SLC25A43, USP17L24, PFN1, FLNA, ANXA2, TUBB6, ZNF519, FSCN1, FAM156A, SCML1, AMER1, PARVB, CRABP2, ZSCAN5A, CHP2, FEZF2, STK31, ZFP28, TSPYL2, C1GALT1C1, PLCB2, LYN, OTUD5, ATP6AP1, TACSTD2, CXorf38, IQSEC1, NRP1, BEST3, FOXK1, TFAP2C, CETN2, TPM2, FAM120C, CDC42EP1, ZNF558, PODXL, MSL3, SCD, F8A1, ELL3, AGTPBP1, ABCC12, GPR180, MRGPRF, STARD8, OSBPL6, KDM5C, SEPTIN6, BAIAP2L2, IQSEC2, VMA21, DBH
Column: sys001182169st1.xlsx-D_CO_Neuro_hypo-Unnamed_5

Genes (238): SOWAHD, MAFB, L1CAM, GRM2, PKN1, MID1IP1, TNFRSF10C, ZNF449, SEMA5A, HOXD8, MSX1, SERP2, OSBPL9, VSIR, SORCS3, NUDC, PRDM8, CHCT1, ATP7A, OPRK1, FUNDC2, S100A6, TEKT2, HORMAD2, RHPN2, MT1H, SOX9, ANKLE1, GMPPA, RUNX1, HTATSF1, SCCPDH, KLHDC8A, PAX5, ZNF610, LEPR, TCEAL4, RPL39, SLC46A2, SHOX2, GDNF, FOXL1, COL26A1, KCTD17, MGARP, RHBDD1, FLI1, EBF1, ANGPTL2, DACH2, TFAP2B, ARPIN-AP3S2, GDF7, NRG3, NKX2-8, VSTM2A, TBX2, MTNR1B, KIF26A, ZIC1, LILRB3, RAB38, STX16, FAM20A, MTMR8, PGK1, CPNE5, PRTFDC1, CFAP161, NKRF, PRKCB, EPB41, ARHGAP6, VCF2, METTL21A, LHX1, SLC24A2, FAM163A, MARVELD1, MCF2L2, HTRA4, PHKA2, NYNRIN, ADAMTSL3, FAM120C, HNF4G, HDAC8, TMEM130, RTL8B, GLIPR1L2, GSDMD, HUWE1, INPP5B, CH25H, EDN3, CNKSR2, SYP, H2BC18, S1PR1, NAP1L2, RSPO2, HOXD4, MSX2, CSTF2, ST3GAL4, KTI12, TRIM65, KCNS1, KIFC3, BAHCC1, STK3, KCNN2, ZNF568, FERD3L, CHST8, RALGAPA1, CPXM2, OPA1, POTEJ, SCN3B, FAM174B, SCD, GRIN2B, SPINT1, SHROOM2, FOXF1, OSR1, FBP1, PRDM14, BEX5, FAM131A, LRFN2, FAM149A, FUCA2, TWIST2, SHC3, ZNF572, PCSK1N, CENPVL1, INPP1, SLITRK4, SOX1, LAGE3, RUMY2, TSR2, CALCR, DLX4, PPP2R2C, VSX1, ADGRG2, TBX4, DYSF, DOCK2, CENPF, SHCBP1, KIAA1614, NELL1, SLIT2, INSM1, GNAS, CACNA1B, CYP26C1, EN1, TAMALIN, LRIF1, ARL5C, DRC11, EPB41L3, SCML2, PHOX2A, ARHGAP10, CYB5R2, DLX1, OLIG3, RASGRP2, PEAR1, TAL1, PLP2, TFE3, LHX8, RGS6, GRIN2A, FSCN2, PTH2R, FOXD4L1, SEPHS1, USH1C, DYNLT5, SKIDA1, TFAP2A, ANO1, HSPA1L, EBF3, ZNF107, ADCY8, MMP2, SLC6A5, RPS6KA2, CLDN9, EPOR, PHF8, NPB, ATCAY, RPL10, SYT2, ISL2, RWDD2B, TBX15, PPP1R1B, GALNT17, PABPC1L2B, WT1, RGS14, CLDN11, CERKL, C1QTNF2, RPS6KA3, CRYGN, RGS12, H2BC9, BOLL, DENND2A, PRAC2, CATSPER2, CCDC74A, STOM, PCDH19, DNAH9, GAB3, FAM47E, HTR1E, EIF1AX, TNFRSF10D, TMSB4X, ZNF185, IRX6, RASA4, NKX2-5
Column: sys001182169st1.xlsx-E_CO_NPC_hyper-Unnamed_5

Genes (472): NQO1, RRN3, SCML2, DNAH3, CDKL5, GAREM2, HRH1, PRSS8, TUBA1C, EFNB1, TMEM185A, LAMA5, CPT1A, TGIF1, NGB, KLHDC7B, CERKL, GPRASP1, FZD9, LAMA2, IQSEC1, PLEKHA6, PHKA1, CHKA, TFAP2C, GPRC5C, GNAS, TTC23L, MDFI, ARHGEF19, PCDHA8, AK4, RGPD3, CYP26B1, KDM5C, SHROOM1, POU3F4, CRIP1, KAZN, RTL8C, CENPVL1, TRIM67, MYO15A, CMTM1, OPN1MW, TSPAN5, RBM24, MCAM, NPY, FMR1, RPL10, MYO10, RTP5, ZNF506, DAAM2, DECR1, TRMO, NPR2, PTGDS, LEP, TSPAN7, MYEOV, FAAH, SPIRE2, ERBB3, CATSPER2, SLC6A5, ARMCX3, SCP2, GPD2, ZNF185, VGLL4, TNNT1, SLC9A6, PHKA2, NEXMIF, LMNA, ADAMTS6, PABPC3, LGALS3, CNTFR, TCEA3, TCF12, BCAT1, JADE3, NCR3LG1, TPRX1, SSR4, DNAJA4, PABIR3, ZNF138, XK, ARHGAP25, STS, COX7B, RNF113B, CLCN5, IRAK3, SLC25A43, RUFY4, VCF2, FEZF2, ZNF470, F8A1, CEBPZOS, DENND6B, SMC1A, MTHFD1, PUDP, SEPTIN6, FXYD5, LRIF1, LANCL3, RLN2, IRAK4, TCEANC, SIM1, EOLA1, FGD1, AQP5, CC2D1A, UBE2L3, GNA15, NRM, LCE3A, SUMO3, SLC5A1, SUV39H1, TJP3, FAM120C, RALGDS, RFLNA, ZNF501, MSMP, CFAP44, RXRA, PPM1J, NYAP1, TRPM2, CEP162, ITGB4, TIGD7, NTRK3, ELOVL5, WDR83, HMGA1, MSL3, RBMX2, UTP25, PDE2A, ZAR1, PDZD2, NEXN, RPL31, SHROOM2, TOPAZ1, ZNF41, TBC1D9B, SLC5A5, HSPA2, WWTR1, UTS2R, LONRF3, ZNF582, PDX1, CCNQ, GHSR, ACOT9, TAB3, ZNF764, HYOU1, SLC9A7, NPEPL1, SOWAHD, EFNA1, C2CD2, MAMDC2, KCNQ2, ZMYM2, PTGER3, PFN3, TPTE2, TFPI2, RBM3, TRIP10, SLC35D2, ZNF585A, BCAP31, ZNF597, SCARF2, PER3, ENTR1, CHIC1, ISG20, ABCA13, PGRMC1, EN1, RPGR, FOXP2, SPATA13, ZNF132, CBR1, TPTE, PIGA, FUOM, OTUD5, CAT, SYCE1, PAX7, RPL39, ZNF318, RP2, FFAR1, LRRC34, NR4A2, SBF1, ADGRD2, PXMP4, ARHGEF3, TYMP, UPF3B, EDA, ARL4C, GTF2A1L, CLEC18A, H1-6, NEUROG1, DIPK1C, COL9A3, KNDC1, ZNF292, TOX2, RHPN2, HEBP2, FLNA, PGK1, BEX4, TRH, BCL11A, CCDC120, ZIC3, NKAP, PRAF2, FAM171A2, PARVB, WDR5, AJAP1, ATP4B, FOXK1, TPM2, CFAP46, PHF8, CHST7, SLC6A8, SRMS, TIMM17B, TM2D3, AGPAT2, CACNA1E, TNPO1, PABIR2, HTATSF1, EMD, NRP1, RBM44, WDR13, CDC42EP1, SCML1, FAM156A, GK, ZBTB33, CDK10, ZNF275, LARGE2, PACSIN3, SLC25A5, PRR20E, ZNF280D, SYCE2, TRIM58, HES6, ZFP28, GLIS2, STARD8, TMC5, LRRK2, NUS1, EPHX3, L1CAM, GSPT2, MAGEA12, C14orf180, ALKAL1, NMI, SH2D6, TSPAN6, FBLIM1, SIK1, ITGBL1, MDK, ACSF2, ABHD15, BFSP2, MCTS2, DYNLT3, CHRNB4, BMPR1A, TIMM8A, TSPYL5, ELMOD3, AOC3, PHLDA1, PROP1, EGFL7, CABP4, CUX2, LCN2, MEIS3, LZTS3, SLC25A53, EBP, TMSB4X, BOLL, MAGEL2, ZNF322, PRKAG3, H3C13, PTPMT1, IAH1, RAB40AL, PRRC2B, GRAMD2A, GRID2IP, ARHGEF4, VGLL2, ENTPD2, PPP1R3B, USP9X, MICALL1, DNAI2, ANKRD33B, RTKN, IGBP1, ZIC4, SLC35A2, PDHA1, MTCL3, CITED1, CFAP300, INSR, OLFM1, OAS3, FBLN2, GPX1, LEKR1, MICA, TBC1D25, TMEM185B, COLEC11, ARMCX4, ASPG, ADAM11, MID1, SLC25A33, TRAF1, CBFA2T3, RAPSN, HSD17B14, MOCOS, TUBA3C, OFD1, F11R, CCRL2, ITPRIPL2, MS4A15, GSAP, HMGB3, CSTF2, TCEAL1, HNRNPH2, IL11, DUSP9, SPRN, CASK, IL16, SLC16A1, DHRS3, ATP6AP2, GALNT9, LRRC61, RASAL1, MTHFSD, WNK2, MTNR1B, CCDC169-SOHLH2, RIBC1, DENND2D, FOXO3B, PKIB, ZSCAN1, CBLN4, GEMIN8, GUCY2D, CFLAR, SPTBN2, PPP1R14B, OXER1, SLC22A2, RNF225, TAF1, LAMA3, ZNF562, WNK3, KCNJ14, FGF6, EMILIN1, RCN3, YIPF6, SDC3, WWC3, UBE2A, SELENOM, PLXNB1, FAM153A, GABRQ, DNAH14, OPN1LW, RPL8, GLUL, ZNF354B, TRABD2B, ACSF3, MAP2K3, PJA1, NOTUM, LHX5, SGCE, GNA14, SDC4, MTAP, FBXO43, TCEA1, KRT81, ADGRL1, MGME1, NOS3, H3C1, MPP1, RIPOR1, DMD, FBXW4, SPIN4, PTCHD3, NHSL2, ARHGEF9, FANCB, RHCG, FRMPD4, PRXL2A, UBL4A, FLVCR2, EPX, SOX30, SIGLEC11, SREBF2, OXT, TMEM238, NUDT11, MBTPS2, SRPX, ARSI, VWCE
Column: sys001182169st1.xlsx-F_CO_NPC_hypo-Unnamed_5

Genes (128): BEX1, BARX1, FTCDNL1, ZNF331, ATP5PB, TMEM185A, GGACT, ITPA, SMIM15, ARHGEF9, EOLA2, IRS1, CHST7, PLCXD3, GPR101, HS6ST1, CYP2E1, STARD13, CXorf49B, GAR1, ZC2HC1A, USP17L24, PGK1, PNPLA6, ATP6AP2, RIMBP2, UPF3B, BCAR1, TNRC18, CLCN5, SYCE1L, CHKA, USE1, PKN1, PPP1R17, HAUS7, NEXN, GTF2F2, NMBR, PCMTD1, NPY, CCDC74B, SUV39H1, VAT1L, ABCB7, XIAP, TLCD4-RWDD3, PGRMC1, SLC6A8, TSPAN6, PTX3, RCN3, POTEH, LILRB3, NONO, SCN4A, LDOC1, MCOLN2, TNFRSF6B, SSR4, ARMCX3, NUDT10, PRICKLE3, MAP7D3, SH2B3, GK, MROH1, PPP1R36, PDHA1, TGFBR3L, ZIC4, TP73, PRAF2, ZNF300, FANCB, WHR1, NSDHL, SLC6A5, ZP3, TFAP2C, MTMR1, ARHGAP6, JADE3, NUDT16, CCNQ, EMD, SLC10A3, CREM, RP2, BRI3, PIGA, RFX1, NTM, BEX5, MGA, KHDRBS2, HNRNPL, MPC1L, PPP1R2, LHX1, AMN, HDAC6, ATL3, TMEM161B, BRWD3, GLRA1, ZNF319, DGKA, SYP, ADGRL4, POLR2H, MON1B, SYTL2, ZNF354B, STOM, SPATA6L, GRIN2D, DOK4, CEBPZOS, SH3BGR, NANP, RLN1, TOMM22, TCEAL4, EXOC7, DDX3X, OPLAH, RPGR
Column: sys001182169st2.xlsx-A_Astro_hyper-Unnamed_5

Genes (115): ACOT9, TBC1D25, GYPC, VMA21, LCN1, TMSB15A, MSRB3, FUNDC1, OPHN1, CNKSR2, GRIN2C, PFKFB4, GDF6, MAP7D2, ITIH5, STK32B, CCDC169-SOHLH2, STARD8, MYO1G, PLXNB1, MECP2, STOM, EDN3, FAT3, CHIC1, CA5B, CHST7, TMEM63A, PGK1, TVP23A, CMTM1, SYP, GSPT2, ZNF292, GRINA, EBF1, ZNF585A, ZMYM3, PPP1R14A, FGD2, NTNG1, SYT6, PDCD1, NKRF, TAB3, RASSF1, BRWD3, RAX2, CHCT1, CYB561, DGKK, HMGB3, BCAP31, SLITRK2, BCAT1, ZMYND8, ID4, NALF2, RUFY4, TBX2, ACOT2, ANKRD33B, CDX2, ANGPTL8, ATP6AP1, ABHD5, KCNIP4, H2BC18, SP9, NHSL2, DDA1, ZNF585B, VIPR2, PKMYT1, PHF11, FANCB, PPP1R3F, OTX1, GNAS, MED12, PISD, PDE12, NUDT10, MTSS1, F8A1, HCFC1, SHMT2, HTATSF1, POTEH, SALL3, RUNX1, SLC23A1, CYTH1, TBX4, ABCC9, NAA10, ZC4H2, CHRNA7, ZNF626, DOLPP1, TMEM255B, ZNF182, NKX6-2, H3C13, SLCO3A1, TMEM187, SORCS1, TMEM42, TSPYL2, PABPC5, KDR, IRS1, SMO, MCTP2, SCML1
Column: sys001182169st2.xlsx-B_Astro_hypo-Unnamed_5

Genes (129): LDLRAD4, LRIF1, H3C14, RSPH9, L1CAM, ZFHX3, TMEM187, GPR50, PTMA, PABPC1L2B, ARMCX1, AMER1, NDRG2, ILF3, RGS17, SLITRK4, MLH3, KDM4B, ABCG4, FMR1, CABP7, TCEAL2, KDM6A, TEX12, ARB2A, BEX2, UCN, CD47, CDH2, LRRK1, ZNF674, FAM3A, ZBED8L, SRPX, SMCR8, CDKL5, TRIM61, NUDT10, ALOX15, KLHL13, PKIB, RPSA2, SFTPA1, RECQL5, ARHGEF37, H2BC18, RBP7, ZNF275, SMC1A, SCD, SLC38A1, HOXC9, GDF7, SLC1A2, ZFP28, ANKRD31, NHP2, NR0B1, MTERF2, SUV39H1, DYNLRB2, C8orf48, AMN, EGLN3, MSN, G6PD, ZNF780B, MSX1, CD4, YIF1B, TMEM161B, NEXN, PIGA, EPHA10, TMEM132D, TCF24, MICAL3, ZNF354B, GK, CNKSR2, GSPT2, LARGE1, PRMT2IP, OTUD4, MTSS1, CSPG4, SUSD2, TMEM185A, ZSCAN20, GPR101, DYNLT3, FOXP1, GEMIN8, TRIM67, OGT, GRB10, TBC1D25, USP17L13, SLC25A53, MOSPD2, PHKA2, RUNX3, MMGT1, PCDHGC4, HTATSF1, SEPTIN6, ACHE, SNURF, FGD1, CASK, SLC9A6, ADGRB1, ZNF597, WNT1, AR, FUNDC1, EPHB4, SCMH1, GABRA2, KHDRBS2, FUNDC2, BTF3, RIIAD1, RHBDF2, MEST, MAGEA2, OGA, CENPVL1, STEAP1B
Column: sys001182169st2.xlsx-C_Neuro_hyper-Unnamed_5

Genes (104): PHKA2, DENND2D, TMEM255A, ZNF493, BRCC3, NEXMIF, SIGLEC1, SLC25A5, CT47A9, H1-0, NKRF, C5orf52, MOS, USP17L20, ZNF75A, EMD, MTMR1, ZIC3, ZPBP2, FOXP2, MOSPD2, HDAC8, PRELID1, ELK1, NKX2-1, ARAF, SYCE1, WDR13, LARGE1, HELZ2, NLGN3, AHSP, TRIM51, ZNF681, SH2D6, GTF2A1L, CASK, CHST7, LIMS2, DOCK11, TSR2, LRIF1, RTL5, FSIP2, ATP6AP1, ADGRD2, RAMP1, MAGEL2, SLC1A5, GNAS, EPS8L3, HS6ST1, NAA10, IRAK4, MGMT, RPS6KA6, ADAMTS18, KDM6A, SGO2, DCAF12L2, HERC2, ZDHHC8, PGK1, KHDRBS2, BTC, CITED1, ATP5PB, NXPH3, COX7B, PLAGL1, PGRMC1, SORCS1, BRWD3, BCAP31, GPR50, UBE2A, TSPAN11, TLDC2, C16orf82, RBM3, PDHA1, PHKA1, FAM13C, SLC34A1, FAM156A, USP9X, ZNF449, BNIP3, APBB1IP, SIX3, VAT1L, HDAC6, LAGE3, CD3D, MARCHF11, MEST, SSR4, GNRH2, TAB3, CES1, JADE3, ARAP1, CRYGD, CTAG1B
Column: sys001182169st2.xlsx-D_Neuro_hypo-Unnamed_5

Genes (143): SCGB3A1, MOB4, CSTF2, EPHB4, RHO, NGLY1, GRPEL1, MAP7D2, NUDT11, SSTR4, SNX18, DOCK11, ZNF730, PDZD4, USP17L24, MARCHF11, CDKL5, EEF2KMT, PGK1, EPHX3, SYCE1, HOXA7, CWH43, PLXDC1, DDX60, HDAC6, LARP1B, BPGM, TIMP2, UPF3B, PKMYT1, FAM153A, CXorf38, CYBRD1, GPC4, ZKSCAN7, FAM3A, SLC22A31, USE1, TUBGCP5, RPS6KA3, AIFM1, TSR2, ECE1, OGT, LAS1L, SLC6A5, RPGR, LINGO2, SLC10A3, TMSB4X, HNRNPH2, USP9X, PABPC5, ABHD5, PDGFD, ZC4H2, ZIM2, C8orf48, ZNF300, LLPH, LMO1, HAUS7, ARX, HCCS, SOX3, CCKBR, NGEF, ACP6, EPS8L3, ACOT9, CPNE7, TLCD4-RWDD3, NPTX2, PRKX, FBRS, KIF26A, PGRMC1, BCOR, ETV3L, FGF13, HTATSF1, SLC7A5, PDK3, LRRK2, ALDH5A1, PM20D2, TBC1D14, VSTM2L, HNRNPH1, ALG13, MAMLD1, SYP, RPL29, MTO1, BZW1, HFE, COL12A1, SHROOM4, FOXB2, DDX41, CSRP1, AHCY, CCDC146, H2AB3, NR0B1, DPH6, TBC1D3, FMR1, UBE2A, NOS3, FAM156B, TMEM47, PNMA3, TGFB2, SUV39H1, L3MBTL1, FLNC, PLRG1, POTED, CIBAR2, ZNF585B, CLDN11, FAM156A, FUNDC1, PRKCG, FHL1, SLC25A33, SPATA31C2, ARHGAP6, SH3KBP1, GABRE, SLITRK2, NUDT10, RPL10, ZXDB, FUT1, KRTAP2-3, ADPRH, EFNB1, F8A1, MAGEL2, EMD
Column: sys001182169st2.xlsx-E_NPC_hyper-Unnamed_5

Genes (127): KRTAP19-8, PCDHA6, ABCC3, CTRB1, SLFN13, GEMIN8, FUNDC2, EMD, G6PD, ADSS1, SCML1, ADGRL4, NLGN3, GPR50, BCAT1, OPN1MW, SLC25A43, CHIC1, SOX14, EMILIN3, FOXB2, PKIB, ARHGAP36, CSTF2, ZSWIM4, FMR1, TMC5, CASK, ADGRA1, CCK, ALG13, HTATSF1, HPRT1, FAM199X, QNG1, MOCOS, APOOL, SNRPN, COL16A1, FAM153A, TMEM255A, FTSJ1, STARD13, KDM6A, PRDM7, ZBTB33, SPRN, SOX30, ABCC11, SERPINE1, PDZD4, NUP62CL, HTRA4, DMRTC1, CENPVL1, ZNF283, FLNA, ZNF275, ZNF746, SALL1, SCARF2, ZNF417, GHSR, SYCE1, ELMOD3, KRTAP2-3, GRHPR, DKC1, H4C16, ACTL10, FOLH1, EXOC3L4, PLAGL1, TMEM144, AK4, INF2, RBM3, RALGAPA1, NMBR, GPM6B, HNRNPF, TCF24, CD99L2, PRTFDC1, MSN, PTCHD1, SCML2, IDS, KCNA4, PIGA, ACP7, ZNF728, FBLN7, MEFV, XIAP, MEST, PPP2R5E, ACOT9, MAGEL2, TVP23A, SFRP2, CCDC160, FIBIN, VMA21, OTUD4, BCAS1, CD300A, BAHD1, MAGED1, DRD2, MLH3, CXCL2, ADAM11, PHKA2, ALPP, LY75-CD302, KLHL1, FGF8, RP2, SLC10A3, ZIC3, PSTPIP1, CYP4F11, ENG, STEEP1, INPP5A, PLXNA3
Column: sys001182169st2.xlsx-F_NPC_hypo-Unnamed_5

Paper: PMC5801341
